Paper: PMC12538556
Source: Rummagene, which extracts columns of genes from supplementary tables. Genes are given as human symbols even where the study used another organism, and not in the table's order.

Column: EC-25-0224.nxml-Table_2-Gene
Genes (5): NELFA CHD7 SEMA3E DCC IL17RD
